Source: Rummagene, which extracts columns of genes from supplementary tables. Genes are given as human symbols even where the study used another organism, and not in the table's order.

Genes (5): CACNA1H, KCNB1, CACNA1I, SCN8A, CACNA1G
Column: v1.xml-Table_1-VGICV1_2act_inact_shift

Paper: PMC9392867
